Source: Rummagene, which extracts columns of genes from supplementary tables. Genes are given as human symbols even where the study used another organism, and not in the table's order.

Genes (18): ALDH1A3 AOC2 FAM227A FGD5 FSTL4 GJA1 IRF8 LOC128125822 MAGED4 MMP23B NPIPA9 NPIPB8 RGPD6 RXFP3 SLC6A2 SPDYE10 TDRD6 TLCD4-RWDD3
Column: Supplementaryfile2.xlsx-GFP_vs_GJA1OE_FC1_pval005_up-gene_sym

Genes (135): ADAMTS18 ADCY8 ADRB3 ALDOC APOL1 ARHGAP45 ARK2C ARPP21 ATG9B ATP1A4 BEND5 BNIP3 BOLA2B C11orf21 C1QL1 C1QL3 C2CD4A CA9 CAMK1G CCL21 CCL28 CDK18 CFAP74 CHRNA3 CHRNA7 CKM CLDN9 COL9A2 COL9A3 COLEC10 CRB3 CRIP3 CYSLTR1 DDN DPYSL5 DRD2 DUOX2 DUOXA2 DUSP13B ECEL1 EGLN3 EIF3C ELMOD1 ENO2 ERBB3 ERO1A F13A1 F7 FAM43B FCGR2B FGF23 FOS GPR146 GPR20 GREM2 H4C15 HILPDA HK2 HLA-G HPN ICAM5 IL15RA IL31RA KCNE2 KCNJ12 KCNV1 KEL KLHL1 LIMS3 LMO1 MAL MCHR1 MGAT4C MPZ MROH5 MSTN MYADML2 MYBPC2 MYBPH MYOT NELL2 NMB NRN1 NYAP1 ODAM ONECUT2 PADI2 PCDHA2 PDYN PFKFB4 PHYHIP PI16 PITPNC1 PLD4 PPL PRRT4 PSAPL1 PTGES PTGS1 PVALB PXDNL PYGM RAB20 RAPSN ROPN1L RORA S100A5 SERPIND1 SERPINF1 SERPINI1 SERTM2 SGPP2 SLC1A2 SLC2A3 SLN SPAG4 STC1 SYN3 TBX10 TFR2 TGFA TMEM72 TMEM74B TNNI2 TPBGL TRIM72 TTYH2 UPK1A VWA1 WNT10A ZBTB7C ZIC2 ZNF385D ZNF395 ZSWIM5
Column: Supplementaryfile2.xlsx-GFP_vs_GJA1OE_FC1_pval005_down-GeneID

Genes (134): ADAMTS18 ADCY8 ADRB3 ALDOC APOL1 ARHGAP45 ARK2C ARPP21 ATG9B ATP1A4 BEND5 BNIP3 BOLA2B C11orf21 C1QL1 C1QL3 C2CD4A CA9 CAMK1G CCL21 CCL28 CDK18 CFAP74 CHRNA3 CHRNA7 CKM CLDN9 COL9A2 COL9A3 COLEC10 CRB3 CRIP3 CYSLTR1 DDN DPYSL5 DRD2 DUOX2 DUOXA2 ECEL1 EGLN3 EIF3C ELMOD1 ENO2 ERBB3 ERO1A F13A1 F7 FAM43B FCGR2B FGF23 FOS GPR146 GPR20 GREM2 H4C15 HILPDA HK2 HLA-G HPN ICAM5 IL15RA IL31RA KCNE2 KCNJ12 KCNV1 KEL KLHL1 LIMS3 LMO1 MAL MCHR1 MGAT4C MPZ MROH5 MSTN MYADML2 MYBPC2 MYBPH MYOT NELL2 NMB NRN1 NYAP1 ODAM ONECUT2 PADI2 PCDHA2 PDYN PFKFB4 PHYHIP PI16 PITPNC1 PLD4 PPL PRRT4 PSAPL1 PTGES PTGS1 PVALB PXDNL PYGM RAB20 RAPSN ROPN1L RORA S100A5 SERPIND1 SERPINF1 SERPINI1 SERTM2 SGPP2 SLC1A2 SLC2A3 SLN SPAG4 STC1 SYN3 TBX10 TFR2 TGFA TMEM72 TMEM74B TNNI2 TPBGL TRIM72 TTYH2 UPK1A VWA1 WNT10A ZBTB7C ZIC2 ZNF385D ZNF395 ZSWIM5
Column: Supplementaryfile2.xlsx-GFP_vs_GJA1OE_FC1_pval005_down-gene_sym

Genes (191): ABAT ACADL ACE2 ACOT6 ACP3 ADCY8 AMZ1 APBB1IP AQP10 AQP8 ARID3A ARK2C ASIC2 ATG9B BCHE BEND5 BHMT2 BTK C11orf21 C16orf54 C20orf144 C22orf15 C4B C9orf152 CACNA1E CACNA1S CBLN2 CCDC146 CCDC73 CCL28 CCL3L3 CD244 CD36 CDH4 CDON CEL CELF3 CFC1 CHODL CHRDL1 CHRM4 CIMAP3 CIROZ CNNM1 COL4A3 COL4A4 COL8A2 COX6A2 CPS1 CREG2 CSNK2B CTRB1 CXCL2 CYP2A6 DENND2D DERL3 DIPK1C DMGDH DOT1L DRAXIN DRD2 ELL3 ENTREP2 EPHA6 ESRP1 ESRRB EVI2B F8A2 FAM110C FAM13A FBN2 FBRSL1 FIBIN FIGNL2 FRK FRMPD4 GAD1 GAL3ST2 GBGT1 GLP1R GOLGA8O GPHRB GREB1L GREM2 HAVCR2 HCN2 HJV HK2 HLA-DQB1 HSD17B10 INPP5D IRF4 IRS2 ISM2 ITGAD KAZALD1 KCNE5 KCNJ2 KISS1R KLF15 KLHDC3 LAMP3 LANCL3 LILRB3 LMLN LRRC25 MAFA MAGED4 MAPRE3 MARCHF1 MATK MAZ MMP23B MSI1 MYBPH MYL1 MYL11 MYMK MYO1D MYO7A NGFR NHLH1 NMRK2 NPIPB4 NPY1R NRARP NRN1 NUDT4B NUTM2B ODAM OLFML1 PARVG PCDH20 PEBP4 PHYHIPL PIK3CG PLAC8 PLD5 PNMA3 PRTN3 PXDNL RAB3A RAD51B RASGRF1 RELN RGCC RNF144B RNF227 RP1L1 SACK1B SBK1 SEC14L5 SEMA3E SIGLEC9 SLC15A2 SLC26A9 SLC2A4 SLC45A2 SLC5A12 SLC6A4 SLC8A2 SNCB SOWAHD SPTLC3 SRGAP3 STC1 STRIT1 SV2B SVOPL SYT7 TAFA2 TBX10 TGFA THSD7A TMEM120B TMEM229B TNFRSF11A TNMD TPO TSPAN32 TTLL2 UGT2A3 USF2 UTS2R VSIG10L2 YIPF7 ZGLP1 ZMAT4 ZMYND10 ZNF219 ZNF395
Column: Supplementaryfile2.xlsx-scram_vs_shGJA1_FC1_pval005_up-GeneID

Genes (191): ABAT ACADL ACE2 ACOT6 ACP3 ADCY8 AMZ1 APBB1IP AQP10 AQP8 ARID3A ARK2C ASIC2 ATG9B BCHE BEND5 BHMT2 BTK C11orf21 C16orf54 C20orf144 C22orf15 C4B C9orf152 CACNA1E CACNA1S CBLN2 CCDC146 CCDC73 CCL28 CCL3L1 CD244 CD36 CDH4 CDON CEL CELF3 CFC1 CHODL CHRDL1 CHRM4 CIMAP3 CIROZ CNNM1 COL4A3 COL4A4 COL8A2 COX6A2 CPS1 CREG2 CSNK2B CTRB1 CXCL2 CYP2A6 DENND2D DERL3 DIPK1C DMGDH DOT1L DRAXIN DRD2 ELL3 ENTREP2 EPHA6 ESRP1 ESRRB EVI2B F8A2 FAM110C FAM13A FBN2 FBRSL1 FIBIN FIGNL2 FRK FRMPD4 GAD1 GAL3ST2 GBGT1 GLP1R GOLGA8O GPHRB GREB1L GREM2 HAVCR2 HCN2 HJV HK2 HLA-DQB1 HSD17B10 INPP5D IRF4 IRS2 ISM2 ITGAD KAZALD1 KCNE5 KCNJ2 KISS1R KLF15 KLHDC3 LAMP3 LANCL3 LILRB3 LMLN LRRC25 MAFA MAGED4 MAPRE3 MARCHF1 MATK MAZ MMP23B MSI1 MYBPH MYL1 MYL11 MYMK MYO1D MYO7A NGFR NHLH1 NMRK2 NPIPB4 NPY1R NRARP NRN1 NUDT4B NUTM2B ODAM OLFML1 PARVG PCDH20 PEBP4 PHYHIPL PIK3CG PLAC8 PLD5 PNMA3 PRTN3 PXDNL RAB3A RAD51B RASGRF1 RELN RGCC RNF144B RNF227 RP1L1 SACK1B SBK1 SEC14L5 SEMA3E SIGLEC9 SLC15A2 SLC26A9 SLC2A4 SLC45A2 SLC5A12 SLC6A4 SLC8A2 SNCB SOWAHD SPTLC3 SRGAP3 STC1 STRIT1 SV2B SVOPL SYT7 TAFA2 TBX10 TGFA THSD7A TMEM120B TMEM229B TNFRSF11A TNMD TPO TSPAN32 TTLL2 UGT2A3 USF2 UTS2R VSIG10L2 YIPF7 ZGLP1 ZMAT4 ZMYND10 ZNF219 ZNF395
Column: Supplementaryfile2.xlsx-scram_vs_shGJA1_FC1_pval005_up-gene_sym

Genes (121): ADGRG2 APCDD1 AQP3 ATP1B2 ATP1B4 BATF2 C1QTNF4 CARNS1 CCDC87 CDKL3 CEND1 CEP85L CHRD CLDN6 CMPK2 CNFN COPS4 CSAG2 CYP26B1 DEPP1 DGKK DLK2 DRD1 DTX3L FAM222A FGF12 FITM2 FRMPD1 FSD1 FSD1L GABRB2 GAN GDF2 GHR GJA1 GJB3 GRM4 H1-2 H1-4 H2AC13 H2AC6 H2BC18 H2BC4 H2BC8 H3C10 H4C8 HAP1 HEPHL1 HERC6 HRH1 HRK IFIT2 IL25 ISG15 KCNA2 KCNS1 KIF12 KLRG1 KPNA5 KRT32 KRT5 LAD1 LBX2 LGR4 LIPC LPAR3 MAB21L3 MMP1 MT1E MT1G MT1H MT1M MX2 MYL10 MYOM2 MYOZ1 MYOZ3 NPIPA6 NTRK1 ODAD4 PALM3 PAM16 PARP14 PARP9 PDYN PGLYRP1 PHOX2A PURG PWP2 RAB39B RCBTB2 RDH10 RGS8 RPS6KL1 SAMD9 SCN4A SEMA3G SHD SLC22A4 SLC6A19 SMN2 SPDYE1 ST8SIA5 STRN STUM STX17 STX1B SYT12 TENT5C TMED3 TMEM125 TMEM255A TMEM59L U2AF1 UNC5CL USH1C USP18 VSNL1 WWC1 ZNF365 ZNF540
Column: Supplementaryfile2.xlsx-scram_vs_shGJA1_FC1_pval005down-GeneID

Genes (121): ADGRG2 APCDD1 AQP3 ATP1B2 ATP1B4 BATF2 C1QTNF4 CARNS1 CCDC87 CDKL3 CEND1 CEP85L CHRD CLDN6 CMPK2 CNFN COPS4 CSAG2 CYP26B1 DEPP1 DGKK DLK2 DRD1 DTX3L FAM222A FGF12 FITM2 FRMPD1 FSD1 FSD1L GABRB2 GAN GDF2 GHR GJA1 GJB3 GRM4 H1-2 H1-4 H2AC13 H2AC6 H2BC18 H2BC4 H2BC8 H3C10 H4C8 HAP1 HEPHL1 HERC6 HRH1 HRK IFIT2 IL25 ISG15 KCNA2 KCNS1 KIF12 KLRG1 KPNA5 KRT32 KRT5 LAD1 LBX2 LGR4 LIPC LPAR3 MAB21L3 MMP1 MT1E MT1G MT1H MT1M MX2 MYL10 MYOM2 MYOZ1 MYOZ3 NPIPA9 NTRK1 ODAD4 PALM3 PAM16 PARP14 PARP9 PDYN PGLYRP1 PHOX2A PURG PWP2 RAB39B RCBTB2 RDH10 RGS8 RPS6KL1 SAMD9 SCN4A SEMA3G SHD SLC22A4 SLC6A19 SMN2 SPDYE1 ST8SIA5 STRN STUM STX17 STX1B SYT12 TENT5C TMED3 TMEM125 TMEM255A TMEM59L U2AF1 UNC5CL USH1C USP18 VSNL1 WWC1 ZNF365 ZNF540
Column: Supplementaryfile2.xlsx-scram_vs_shGJA1_FC1_pval005down-gene_sym

Genes (17): ADCY8 ARK2C ATG9B BEND5 C11orf21 CCL28 DRD2 GREM2 HK2 MYBPH NRN1 ODAM PXDNL STC1 TBX10 TGFA ZNF395
Column: Supplementaryfile2.xlsx-common_genes_scram_vs_shGJA1_up-GeneID; Supplementaryfile2.xlsx-common_genes_scram_vs_shGJA1_up-gene_sym

Genes (16): ADCY8 ARK2C ATG9B BEND5 CCL28 DRD2 GREM2 HK2 MYBPH NRN1 ODAM PXDNL STC1 TBX10 TGFA ZNF395
Column: Supplementaryfile2.xlsx-common_genes_GFP_vs_GJA1OEdown-GeneID; Supplementaryfile2.xlsx-common_genes_GFP_vs_GJA1OEdown-gene_sym

Paper: PMC12371756
